Gene lists read by software from the paper's tables and supplementary files (Rummagene). Names were converted to human gene symbols, whatever the organism studied; row order is not kept.

Genes (19): HRH2, TNF, HDC, CCKBR, WNT5A, FGF10, ATP4A, FGF20, AQP4, IL1B, CXCL8, SHH, HES1, ADAM17, AREG, PTGS2, KCNQ1, ADAM10, BMP4
Column: 1297-9716-44-121-S1.docx-0-Gene_Symbol
Caption: Real time PCR reactions were carried out as described elsewhere [**1**]  Additional file 1: Table S1List of primers used for qRT-PCR analysis. Additional file 1 presents the complete list of Genes used in the qRT-PCR assay, indicating GeneBank accession number, primer sequences and melting temperatures (Tm)  Click here for file

Paper: PMC3878833
